Paper: PMC11760962
Gene lists read by software from the paper's tables and supplementary files (Rummagene). Names were converted to human gene symbols, whatever the organism studied; row order is not kept.

Column: 41598_2024_83915_MOESM9_ESM.xlsx-Table_S5_annotated_markers-Candidate_immune_markers
Genes (885): A4GALT, ABCB4, ABCB9, ACE, ACER3, ACHE, ACP5, ACSS2, ADA2, ADAM28, ADAM8, ADAMTS14, ADAMTS9, ADGRE1, ADGRE5, ADGRG1, ADGRG5, ADORA2B, ADORA3, ADPGK, AHR, AIF1, AIM2, ALOX12, ALOX5, AMPD1, ANGPT4, ANXA1, AP1S3, APBB1IP, AQP9, AR, ARG1, ARG2, ARHGAP15, ARHGAP45, ARHGAP9, ARHGEF1, ARL11, ARMCX3, ASCL1, ASPM, ASPRV1, ASS1, ATL2, AURKB, AXL, AZU1, B3GAT1, BACE1, BACH2, BANK1, BATF3, BBS10, BCL11B, BCL2, BCL6, BCL7A, BEND5, BHLHA15, BIN2, BIRC3, BIRC5, BLK, BLNK, BMP4, BMPR2, BRAF, BST1, BST2, BTLA, C2, C3AR1, C5AR1, CABLES1, CADM1, CAMK2D, CAMP, CARD6, CCDC141, CCL1, CCL11, CCL15, CCL17, CCL2, CCL20, CCL22, CCL24, CCL3, CCL4, CCL4L2, CCL5, CCL7, CCL8, CCNB1, CCR1, CCR10, CCR2, CCR3, CCR4, CCR5, CCR6, CCR7, CCR8, CCR9, CCRL2, CD14, CD160, CD163, CD163L1, CD177, CD180, CD19, CD1A, CD1B, CD1C, CD2, CD200, CD200R1, CD207, CD209, CD22, CD24, CD244, CD247, CD27, CD274, CD28, CD300A, CD33, CD36, CD37, CD38, CD3D, CD3E, CD3G, CD4, CD40, CD40LG, CD44, CD47, CD5, CD52, CD55, CD5L, CD63, CD68, CD69, CD7, CD70, CD72, CD74, CD79A, CD79B, CD80, CD83, CD84, CD86, CD8A, CD8B, CD93, CDC42BPA, CDH1, CDH9, CEACAM8, CENPA, CENPF, CERK, CFD, CFP, CH25H, CHI3L1, CHIT1, CHST1, CHSY1, CIB1, CLEC10A, CLEC2D, CLEC4C, CLEC4D, CLEC4G, CLEC7A, CLIC3, CMA1, CMKLR1, CNGB1, COBL, COPZ2, COXFA4L3, CPA1, CPA3, CPM, CR2, CREB3L1, CRELD2, CREM, CRH, CRLF2, CRP, CSF1R, CSF2, CSF2RB, CSF3R, CSRNP1, CST7, CTLA4, CTSG, CTSK, CTSS, CTSW, CX3CR1, CXCL1, CXCL10, CXCL16, CXCL2, CXCL8, CXCL9, CXCR1, CXCR2, CXCR3, CXCR4, CXCR5, CXCR6, CYCS, CYP11A1, CYP27A1, CYTH4, CYTIP, CYTL1, DAB2, DAPP1, DCLK3, DDC, DEFA1, DEFA3, DENND5B, DGKA, DGKI, DIABLO, DKK3, DNASE1L3, DNASE2B, DNM3, DNTT, DOCK2, DOCK8, DOK2, DOK3, DPP4, DUSP1, DUSP2, DUSP5, DYNC2I1, DYSF, E2F8, EAF2, EDEM1, EDEM2, EDNRA, EGLN3, EGR1, EGR2, ELANE, ENAH, ENO2, ENPP1, ENTPD1, EPOR, EPSTI1, EPX, ESYT3, ETV6, EXT1, F13A1, FABP4, FADS1, FADS2, FAM110A, FAR2, FAS, FASLG, FBXO9, FCER1A, FCER2, FCGR1A, FCGR2A, FCGR2B, FCGR2C, FCGR3A, FCGR3B, FCRL2, FGD2, FGFBP2, FGL2, FHL2, FKBP11, FLI1, FLT1, FLT3, FMNL1, FN1, FOLR1, FOXP1, FOXP3, FPR1, FPR2, FRK, FTL, FUT4, GABBR1, GASK1B, GATA1, GATA2, GATA3, GATA6, GBP1, GDF15, GDPD3, GEM, GHSR, GIMAP1, GIMAP2, GIMAP4, GIMAP5, GNAI1, GNAZ, GNG7, GNLY, GP1BA, GPC4, GPM6A, GPR132, GPR171, GPR18, GPR183, GPR25, GPR34, GPR68, GRAP2, GRIK2, GRM6, GRM8, GZMA, GZMB, GZMH, GZMK, GZMM, H1-3, H2AC6, H2AC8, H2AX, H2AZ1, HAVCR1, HAVCR2, HCK, HDC, HFE, HGF, HHEX, HILPDA, HLA-A, HLA-B, HLA-C, HLA-DMA, HLA-DMB, HLA-DOA, HLA-DOB, HLA-DPA1, HLA-DPB1, HLA-DQA1, HLA-DQB1, HLA-DRA, HLA-DRB1, HLA-DRB5, HMBOX1, HMGA1, HMGB2, HMOX1, HNMT, HOPX, HP, HPGD, HPGDS, HS2ST1, HS3ST1, HS3ST3A1, HS6ST2, HSD11B1, HSPA13, HTR1B, HTRA2, ICAM1, ICOS, ID1, IDO1, IDS, IFIT1, IFIT3, IFITM1, IFITM3, IFNA10, IFNAR2, IFNG, IFNGR1, IGF1, IGFBP7, IGLL1, IKZF1, IKZF2, IL10, IL12A, IL12B, IL12RB1, IL12RB2, IL13, IL16, IL17A, IL17F, IL17RA, IL17RB, IL18R1, IL1A, IL1B, IL1R1, IL1R2, IL1RN, IL2, IL21, IL21R, IL22, IL23A, IL25, IL26, IL2RA, IL2RB, IL2RG, IL32, IL33R, IL4, IL4I1, IL4R, IL5, IL5RA, IL6, IL6R, IL7, IL7R, IL9, INF2, IRF4, IRF5, IRF7, IRF8, ITGA2, ITGA4, ITGAE, ITGAL, ITGAM, ITGAX, ITGB2, ITGB3, ITGB5, ITGB7, ITGB8, ITK, IZUMO1R, JAML, JAZF1, JCHAIN, JUNB, KCNA3, KCNE3, KCNG2, KDELR3, KIF5B, KIR2DL1, KIR3DL1, KIT, KLF4, KLHL6, KLK1, KLRB1, KLRC1, KLRC2, KLRD1, KLRF1, KLRG1, KLRK1, KMO, KPNA4, KRT4, L1CAM, LAG3, LAIR2, LAMA5, LAMP1, LAT, LCK, LCN2, LEF1, LGALS3, LILRA5, LILRB1, LILRB2, LIMA1, LIME1, LPCAT2, LRATD1, LRG1, LRP1, LRRC32, LRRC36, LRRC66, LSAMP, LST1, LTA, LTB, LTBR, LTC4S, LTF, LY6D, LY6E, LY75, LY86, LY9, LYST, LYVE1, LYZ, MACROH2A1, MAF, MAFF, MAFG, MAN1A1, MANEA, MAP3K2, MAP3K8, MAST1, MATK, MBD2, MBL2, MBOAT1, MCEMP1, MCF2L, MCTP2, MEIS2, MEP1A, MERTK, MFGE8, MGMT, MGST2, MICAL3, MILR1, MITF, MKI67, MME, MMP12, MMP8, MMP9, MNDA, MPO, MRC1, MRGPRX1, MRGPRX2, MROH7, MRTFB, MS4A1, MS4A2, MS4A3, MS4A4A, MSH5, MSR1, MX1, MYB, MYC, MYLK, MYO1G, MZB1, NAAA, NABP1, NAMPT, NAPSA, NCAM1, NCEH1, NCOR2, NCR1, NCR3, NDST2, NEO1, NFATC1, NFATC2, NFIL3, NFKB1, NIBAN2, NIBAN3, NKG7, NLRP3, NMBR, NOS2, NOTCH3, NPIPB15, NPL, NR1H3, NR3C1, NR4A1, NR4A3, NRP2, NT5E, NUSAP1, OAF, OAS1, OAS3, OLFM4, OLR1, OPTN, OSBPL5, OSBPL8, OSM, OTUB2, P2RX5, P2RX7, P2RY1, P2RY10, P2RY14, P2RY6, PAPSS2, PARP14, PAX5, PAX7, PCBD1, PCDH15, PCDH7, PCNA, PCP4L1, PDCD1, PDCD1LG2, PDE1C, PDE6B, PDK1, PDK3, PDPN, PDZD4, PECAM1, PERP, PGLYRP1, PIAS1, PIGY, PILRA, PLAC8, PLAU, PLBD1, PLEK, PLEKHG5, PLG, PLK3, PMCH, PNOC, POLD4, POU2AF1, POU2F2, PPARG, PPIB, PPL, PPP1R14A, PRF1, PRG3, PRKCA, PROX1, PRTN3, PSG2, PSTPIP1, PTGDR2, PTGDS, PTGES, PTGS2, PTPN22, PTPRC, PTPRCAP, PXDC1, PYHIN1, RAB20, RAB27B, RAB30, RAB7B, RALGPS2, RAPGEF2, RAPGEF6, RASGRP2, RASGRP3, RBFOX1, RBPJ, RELB, REN, RETNLB, RGS1, RGS13, RGS18, RHOC, RHOH, RIOK2, RNASE2, RNASE6, RNF128, RNF180, RNF39, ROR1, RORA, RORC, RUNX3, RYR1, S100A4, S100A8, S100A9, S100B, S1PR1, S1PR4, SAMD3, SAMSN1, SATB1, SCIMP, SEC61A1, SELE, SELL, SEMA4A, SEMA6D, SEPTIN1, SEPTIN6, SERPINA1, SERPINB1, SERPINB2, SERPINB9, SGCE, SH2D1A, SH2D2A, SIGLEC1, SIGLEC6, SIGLEC7, SIGLEC8, SIK1, SIRPA, SIT1, SKAP1, SLA, SLAMF1, SLAMF6, SLAMF7, SLAMF8, SLAMF9, SLC11A1, SLC12A1, SLC15A3, SLC1A5, SLC26A3, SLC26A8, SLC29A1, SLC31A2, SLC37A2, SLC40A1, SLC4A4, SLC6A4, SLC7A2, SLC7A5, SLC7A7, SLCO2B1, SLURP1, SMAP2, SMARCA1, SMPX, SNCAIP, SNX20, SOCS1, SOCS2, SOCS3, SORL1, SP100, SP140, SPAG4, SPCS3, SPIB, SPIC, SPN, SPON2, SPRED1, SSR4, ST6GAL1, ST6GALNAC3, ST6GALNAC4, ST6GALNAC5, STAB1, STAG3, STAP1, STARD13, STAT3, STAT4, STAT6, STK32B, STMN1, STYK1, SUPT3H, SYK, SYP, SYT3, TBC1D10C, TBX21, TCF7, TCF7L1, TCL1A, TEC, TET2, TGFB1, TGFBR1, TGIF1, TGM2, TGM5, TIAM2, TIGIT, TLR1, TLR2, TLR3, TLR4, TLR5, TLR7, TLR8, TLR9, TMEM156, TMEM26, TNF, TNFAIP3, TNFRSF13B, TNFRSF13C, TNFRSF14, TNFRSF17, TNFRSF18, TNFRSF4, TNFRSF8, TNFSF10, TNFSF11, TNFSF13B, TNFSF14, TNFSF4, TNFSF8, TOP2A, TPH1, TPSG1, TRA, TRADD, TRAF1, TRAF4, TRANK1, TREM1, TREM2, TREML1, TREML4, TROAP, TSPAN9, TUBA1B, TUBB, TULP3, TXK, TYMS, TYROBP, UBE2C, UCP2, UGT1A8, UGT2B17, UNC13B, UNC93A, VCAM1, VCAN, VEGFA, VPREB1, VPREB3, VSIG4, VWF, WRN, XCL1, XCL2, XCR1, ZBP1, ZBTB16, ZBTB32, ZBTB46, ZDHHC13, ZFP36L2, ZNF165, ZNF286A
